Source: Rummagene, which extracts columns of genes from supplementary tables. Genes are given as human symbols even where the study used another organism, and not in the table's order.

Genes (17): ABCC6 AFG2A ALS2 ATRX BCS1L CACNA1A EPG5 LMNA MT-ATP6 MYBPC3 MYH2 NDUFB11 PDHA1 POLG SCN2A SLC25A4 SMN1
Column: main.nxml--Gene_transcript

Paper: PMC6043467
